Source: Rummagene, which extracts columns of genes from supplementary tables. Genes are given as human symbols even where the study used another organism, and not in the table's order.

Genes (6): FAS PTEN PDK1 GTSE1 TP53 GAPDH
Column: ijmm-42-01-0091.nxml--Gene_name
Caption: presented in Table VII. The microarray results of the selected lncRNAs are presented in **Table VIII**  Microarray results of the selected five long non-coding RNAsAssociated gene nameGTSE1FASPTENTP53PDK1

Genes (20): KIF20A RERGL SNTN PITX2 SCG2 FYB2 ANKRD1 COL11A1 CYP3A5 SOX3 SOX11 TEKT1 AGR2 NCAPG AGR3 HOXD11 SCGB1A1 HAPLN1 HLA-DRB5 TTC29
Column: ijmm-42-01-0091.nxml--Unnamed_1

Genes (10): TRIM41 CAVIN2 ANKRD1 PERP CALM3 ATP13A2 SLITRK5 CD55 TNIP3 ASXL3
Column: ijmm-42-01-0091.nxml--Direction_lncRNA-mRNA

Genes (5): TP53 PDK1 GTSE1 FAS PTEN
Column: ijmm-42-01-0091.nxml--Unnamed_4

Paper: PMC5979786
